Gene lists read by software from the paper's tables and supplementary files (Rummagene). Names were converted to human gene symbols, whatever the organism studied; row order is not kept.

Genes (6): AWAT2, DGAT2L6, ENY2, FBXO8, NSL1, OSTC
Column: biomolecules-09-00699.nxml--Compd
Caption: of dithiocarbamates DC1-10 causing a 50% decrease in enzyme activity (IC50) are listed in **Table 1**  IC50 values of dithiocarbamate derivatives (DC1-10) against MβLs (µM)NDM-1 aDC1DC2DC3DC4DC5DC6DC7DC8DC9DC10

Paper: PMC6920875
